Paper: PMC8436594
Source: Rummagene, which extracts columns of genes from supplementary tables. Genes are given as human symbols even where the study used another organism, and not in the table's order.

Column: mmc1.docx-6-ID
Caption: Multimedia component 1
Genes (6): C3 C2 C6 C4A C5 C7
